Paper: PMC8698435
Source: Rummagene, which extracts columns of genes from supplementary tables. Genes are given as human symbols even where the study used another organism, and not in the table's order.

Column: biomolecules-11-01781.nxml--Unnamed_0
Caption: or genetic tools. The physiopathological implications of SOCs in PAH PASMC are summarized in **Table 3**  Changes in SOC expression (mRNA and protein) and function in PASMC from PAH and from experimental models of PHSTIM1↑STIM2-Orai1Orai2TRPC1TRPC3TRPC4TRPC6SOCE
Genes (6): STIM2 STIM1 TRPC6 TRPC1 TRPC4 TRPC3
